Paper: PMC12133960
Gene lists read by software from the paper's tables and supplementary files (Rummagene). Names were converted to human gene symbols, whatever the organism studied; row order is not kept.

Column: fnmol-18-1551107.nxml-Table_1-Enzyme
Genes (18): ASH1L, DNMT1, DNMT3A, DNMT3B, EHMT1, EZH2, KDM1A, KDM2A, KDM5C, KDM6B, KMT2A, KMT2D, NSD1, NSD2, PHF8, SETD1A, SETD2, SETDB1

Column: fnmol-18-1551107.nxml-Table_3-Symbol
Genes (13): DNMT1, DNMT3A, DNMT3B, EHMT1, KDM5C, KDM6A, KDM6B, KMT2A, KMT2D, NSD1, SETD1A, SETD1B, TET3
